Gene lists read by software from the paper's tables and supplementary files (Rummagene). Names were converted to human gene symbols, whatever the organism studied; row order is not kept.

Genes (14): PSMD1, RPS21, RPS23, RPS15, RPS17, RPS24, RPS5, RPS18, RPS16, RPS20, RPS19, RPS25, RPS26, RPS13
Column: games_v10i3e36754_app2.docx-3-
Caption: (eg, cognitive disorder), target intervention (eg, serious games), and targeted study design (eg, RCTs). **Multimedia Appendix 2**

Paper: PMC9508673
